Paper: PMC6854512
Source: Rummagene, which extracts columns of genes from supplementary tables. Genes are given as human symbols even where the study used another organism, and not in the table's order.

Column: JVI.01443-19-sd001.xlsx-GPC-only-Unnamed_1
Caption: Supplemental file 1
Genes (715): EFTUD2, VKORC1, DNAJA1, GEMIN5, DNAJC8, ZC3HAV1, YWHAE, TRA2A, RPL5, PDCD2L, LRRC1, UNC5B, DCAF7, PNN, HEATR1, FBL, BAG2, SRPRB, NIFK, EIF3A, ATF3, ACP1, RFC2, SLC27A4, SF3B1, NOSIP, RANGAP1, RDH11, SMPD4, DDX24, HNRNPC, AGPS, POLD1, DAG1, RPA2, BZW2, RPL32, MYBBP1A, FAR1, WARS1, HK2, ATP5MG, SAAL1, EPRS1, IMP4, RACK1, HSPH1, NCAPG, AHSA1, RIMOC1, DIS3, HNRNPUL1, SRSF7, AARS1, HAT1, LRRC59, DARS1, BUB3, EIF2B2, ELOC, DPM1, SAMHD1, COX5A, DNAJC11, ADRM1, SLC30A7, RPS24, RPL15, ARL1, S100A11, CKAP4, CAPZA1, PPP2CB, NDRG1, CDK5RAP3, IMMT, ADAR, CANX, NUMA1, DAD1, AATF, YIPF5, ACBD3, RPL18A, GALK1, LAS1L, HM13, AHCTF1, H3-3A, SQSTM1, DSP, MACROH2A1, USP9X, ARL8B, EIF3M, HSD17B11, ALDH1B1, CDKN2A, HK1, TRIM28, LMNB2, YME1L1, RPL7, TNPO1, NAT10, ZNF326, SRP9, PABPN1, SP1, RAB2A, IQGAP1, PTPN1, UHRF1, EIF5, HYOU1, TBC1D15, CBX3, TIMM13, BCAS2, PFDN4, PDIA3, MCTS1, RPL6, NDUFA10, YLPM1, HADHA, HEATR3, RPL13A, NOP9, RBM25, ACTN4, RPS12, GPR180, DUSP9, GAPDHS, TP53, CTPS1, PFKP, RHOT2, GPKOW, TOMM40, RANBP2, RRBP1, NDUFS2, CUL2, DDX54, RBM15, P3H1, TTC4, PRKAR2A, BRIX1, AAR2, VTI1B, CLGN, INTS3, GNG12, MYH14, SNRPE, HNRNPR, SCRIB, DIAPH3, NT5DC2, SEL1L, AMFR, NOM1, HNRNPA3, RPL24, DDX21, RPL4, ACSL3, COPG2, TSFM, ACTR2, TIMM50, WDR43, H2AC4, HAX1, IARS2, SSR4, MAGOH, SEC61A1, PRPF8, STOML2, NOP58, RBMX, XPO1, GLMN, LTV1, CIAO1, SMC1A, DHCR7, NCDN, TUBB2A, MATR3, PFDN5, TIMM17B, ATXN10, STT3A, HSDL1, PON2, DNAJB11, SLC39A14, WTAP, COPA, MYO1C, ERP44, IRS4, CALU, COPS8, ATAD3B, TTC27, OXA1L, ZW10, GNAI1, HMGN3, RCC1, NAA15, ATP6V1A, EIF2B4, GCN1, COMT, VPS4B, TMED2, CALM1, VARS1, BRAT1, OTUB1, TJP1, ERH, PGAM5, FTO, SLC7A1, TUBB4A, AFG3L2, NME2, LSR, LARS2, UTP4, PES1, MYL12B, RSL1D1, CLNS1A, RPS9, FTSJ3, WDR3, PSMD11, ILF3, PTPMT1, TOP2A, NOC4L, RRP1B, NOP56, MSH6, RPL18, SLC39A7, UTP3, COPS4, DEK, HSPBP1, SELENOF, NOL10, VDAC2, SRSF10, DDX18, COX4I1, SYNJ2BP, PFDN1, RTCB, RPLP2, GPS1, VPS26A, HLA-A, BAZ1A, MCM7, VCP, H1-10, NHP2, FANCI, SFXN1, CSNK1A1, TELO2, PDE12, DNAAF5, TNPO3, CSE1L, STUB1, RRP1, PEX19, KPNA5, SRSF9, SERPINH1, ILF2, SNRNP200, MT-ATP8, HP1BP3, HMGN1, HNRNPDL, DNAJA3, IGF2BP1, UCK2, ILKAP, CEBPZ, GFPT1, EIF3E, CLCC1, RDH14, NKAP, RPS3A, GSTK1, LUC7L, SLC38A2, UQCRQ, ATP2A2, RNPS1, PJA2, ACIN1, ATG3, KIF23, TOM1, RRP15, IARS1, PUF60, HMGN2, UQCRC1, CAD, DSG2, PSMD3, QNG1, SIRT1, CCDC47, CBX5, RNH1, PPP1CB, YTHDC1, HBD, GLUD1, ATAD3A, ADSL, VDAC3, TSLIG3A, NAP1L1, SF3A1, RPL3, PDS5A, PSMD7, ARMC6, ECD, PELO, PDCD11, TIA1, H3C15, ATP5F1C, HECTD1, SSRP1, BID, RAB21, SPCS2, SCAMP3, TEX264, U2AF2, RRP12, DRG1, PSIP1, TUBB6, AGK, CLTA, HMOX2, TOR1AIP1, DNAJB1, HGH1, CDC5L, NDUFA5, UBE3C, RPL12, MYH10, TPR, TOMM70, FAHD1, CLTC, NUP50, DDX19B, CORO1C, DNTTIP2, NCAPH, RPS15A, HOOK1, TMED5, DCUN1D5, CHAF1B, SF3B4, PRMT1, TSLIG3B, NUDT21, LETM1, NUP155, MAGT1, EIF2B3, CTNND1, TTC12, SAFB, MYH9, NOC3L, NARS1, RBBP7, WAPL, HDHD5, NDUFS7, TMPO, SEC22B, CKMT1A, CETN2, EIF6, TFRC, ITPA, LPCAT1, SSU72, RAD23B, YTHDF3, SLC16A1, SUN1, SNRPD2, UGGT1, ARMC9, NUP98, PIGK, RFC5, AAAS, MAVS, IDH3A, PGRMC2, HSP90B1, PDCD6IP, HSD17B12, LMAN2, TRIP13, UFL1, PSMC3, NDUFA13, CKAP2, NCAPD2, RBM27, PRPF19, ANAPC7, COQ8A, PSMD4, LDHA, MTCH2, IBTK, PCYT1A, OSTC, NAT14, LMF2, PSMC6, PDE6D, DDX27, NUP205, RBM4, DDOST, PSMB1, NUP62, MCM6, LRPPRC, RAE1, GCLM, ARIH1, PHF5A, TBL3, SMC3, RPL14, EIF4B, KCMF1, HLA-C, VAPA, H2BC11, VMP1, SEC62, MSI1, UBXN1, SMARCA5, CIAO2B, COPS2, TAF15, AK6, TOMM22, PRPF6, HMGA2, PPM1G, ENDOD1, CIP2A, NOP14, RPL22L1, GTPBP4, COPG1, RNF14, RUVBL2, KPNA2, CDK1, VIM, RPL8, MYL6, EMG1, NUP188, PFDN6, FAM114A2, GNB2, HIGD1A, SH3GLB1, SET, SMARCC1, CAND2, WDR12, FANCD2, H2AC11, IPO5, NSF, LIMA1, DDX47, ACOT7, DDX10, NAPA, CDC37, DNAJC7, TMX1, KRI1, FKBP8, EIF4G1, DBN1, CDC73, NDC1, SLC25A10, RAB10, OAT, DDX52, PNO1, RRS1, TIMM23, RPS10, RPL13, NIPBL, GLRX3, COPS7A, PPIL4, RCN1, SLC1A5, SSR3, CHTOP, EEF1D, VDAC1, CAPZB, WDR75, SF3B3, FAF2, DHX15, MSH2, PSPC1, SLC3A2, SDF2L1, GNB1, ABCF2, TRAFD1, UBE2G2, MTX1, SDF4, HACL2, PPP2R2A, NTPCR, MTHFD1L, ATAD3C, POLR2H, RPL35, IPO7, NUP85, EIF4E2, MICOS13, RPS19BP1, ACADSB, ACTR3, NGLY1, ATP5MK, CYC1, STIP1, PRAF2, PPAN, RBM3, BANF1, IRF2BP2, SLC25A13, PPP6R3, ATAD1, SEC31A, IPO4, TBL2, TMX4, PPT1, RPL31, HDAC2, NPM3, MT-CO2, RPL7L1, KHDRBS1, GNL3, PAICS, VBP1, COPS3, NOP2, PRKCSH, PGRMC1, MCM2, GCAT, PEX3, TOP2B, H1-3, DPH6, SACM1L, NARS2, SRSF6, CALR, SAP18, MMS19, MDC1, SURF4, GANAB, RBM28, H4C1, RBBP4, HSPA6, XPOT, RPL26, EIF3I, DDB1, RAP1GDS1, DKC1, CAND1, SFXN4, LMNA, NDUFS8, TKT, ORC5, PLRG1, IPO9, ESYT2, RPL10A, XRCC5, GRPEL1, COPB2, SPTLC1, YWHAZ, NOC2L, NDUFS3, UQCRC2, NUP210, ELOB, RFC1, RPL7A, TTLL12, RARS1, RFC4, NUP93, COQ5, GNAI3, DHX30, RPL34, EDC4, CPT1A, ZNF598, RPRD1A, DCAF16, STRAP, ARF4, UBTF, ZC3H11A, CUL4B, ARMCX3, HACD3, SF3B2, HPF1, SYNCRIP, RUVBL1, PUM1, TMEM109, ATP6V1H, RNF126, ACADM, COPS5, FUS, THOC3, XRCC6, TIMM44, MYO6, MSTO1, RPL17, ATP1A1, RPS16, ALG1, TMED9, PAWR, ATP6AP1, STT3B, EIF2B1, UNC45A, AHCY, H3C1, RPN2, ATP5PB, TTYH3, PSMC4, DDX39B, MKI67, EIF2B5, EIF2S3, LTN1, RCN2, EDC3, XPO5, MLEC

Column: JVI.01443-19-sd001.xlsx-GPC_and_control-Unnamed_1
Caption: Supplemental file 1
Genes (377): PDIA6, HSPA8, GMPPA, UBA52, ALKBH2, LARS1, TUBA1C, RFC3, DDX5, PCCA, RAVER1, RPS15, RGS10, CLPX, MTPN, CSNK1E, RCC2, PARK7, SNRPF, RSRC2, EEF1A1, CBR1, EIF4E, ARRB2, PRPF38A, UBA1, SNU13, HNRNPAB, RPS26, IMPDH2, ABCD3, SERBP1, DDX60L, RPL30, GART, PHF6, PLG, SNRNP27, DHX9, SETSIP, SMNDC1, TMA7, NUCLEOLIN, PHGDH, PRDX6, SLC25A3, MPG, CMC2, TUBB, PHB2, UBE2D3, EIF2S2, RPL36A, DAZAP1, PRPF38B, PRP4K, ZC3HAV1L, PCCB, TUBA1A, PSMG1, PIN4, SHMT2, ELAVL1, GMPS, ALDH18A1, RANBP1, FUBP3, CCT7, DDX17, HSPA5, SRRM2, MIF, PPA1, RBM14, MAT2A, AK2, RPL23A, SDHB, GFM1, PFN2, PHPT1, ACOX3, MARCKSL1, PRPSAP2, PSMD2, PRKDC, DCTN5, IDH3B, RPL11, PC, EMD, PRDX1, HNRNPA0, HSPA9, CCT3, RPS23, PTGES3, TXN, LBR, KHSRP, API5, PSMC5, XRN2, CSTB, BUD31, COXFA4, SRP14, HNRNPM, MCM4, PRRC2B, PCBP3, GSR, ARF3, PSMA1, SLC25A11, RP9, NONO, PDHA1, HNRNPF, EWSR1, PCBP2, TPI1, EIF4A1, ENO1, TOP1, CWC25, LRRC47, RPS3, TCOF1, SART1, ASNS, SRRM1, SRSF3, ATP5F1A, ATP5PO, RPS5, ALYREF, HNRNPH2, SLC25A5, RPS8, RPS11, CCT6A, LDHAL6A, SUB1, CYCS, HSD17B10, SNRPD1, CSNK2A1, IBA57, CRKL, RPL21, RPS28, ENTREP1, NPM1, PRPSAP1, HSPA1A, MAP4, LDHB, PCMT1, GLRX5, YWHAQ, CCT5, SNRPD3, AASDHPPT, DDX46, RPL37A, NDUFS5, SREK1IP1, RPS19, FARSA, COX6B1, LUC7L3, TARDBP, RPN1, GFER, C1orf35, EIF2S1, TMA16, UBE2N, EDF1, CWC15, FEN1, HNRNPU, RPL23, GAPDH, CSRP2, SRSF1, ICAM5, EIF1AY, RAN, PDHB, PCBP1, SH3BP5L, CFL1, MCM3, TAGLN2, NKAPD1, RPS4X, HSP90AA1, UBE2I, NSUN2, PLS3, PDCD5, STEEP1, LMNB1, ACACA, PPP2R1A, CHERP, TMED10, HNRNPLL, MACROD1, ECI2, SNRNP70, PPIA, HNRNPA2B1, BPNT1, RPL29, EEF2, HNRNPH3, SF1, C1QBP, ARL6IP4, ACLY, PSMC2, EEF1G, CTH, DDX39A, RBM39, HNRNPA1, SRSF2, CMPK1, CCT2, SUPT16H, MCCC2, SNRPB, ATXN2L, PPIG, RPL36AL, FAU, RPS27, CNTLN, DDX1, RPL38, RPS2, PSMG2, TRAP1, RTRAF, SDHA, METTL2B, RPL19, MRPL14, YBX1, TRMT1, ARID3A, NME1, CPSF6, RBM22, RPS14, RBM17, RPL9, FRG1, NOLC1, PFN1, RPS25, ARGLU1, BOLA2, CCT4, RPLP0, CWF19L2, PABPC1, CLINT1, PPIB, RPL28, HMGB1, SLC25A6, LUC7L2, DDX3X, PARP1, SNW1, CAPZA2, PKM, SSBP1, PCNA, TMPO, H1-4, CSK, HNRNPK, DNAJA2, DSTN, U2SURP, MDK, H2BC12, PFDN2, HNRNPH1, FAM133B, BCLAF1, RPS17, LOC102724594, TUBA1B, ZCCHC17, PHB1, OLA1, LSM12, RPS6, TIPRL, PRPS1, PGP, FASN, LYPLA1, PDK3, CPSF7, EIF5A, PA2G4, POLDIP3, SLC25A1, PUS1, SFPQ, MCM5, RPL22, HSDL2, RPL27A, PTBP1, DUT, TXNDC12, RPL10, SRSF4, ITPR2, G6PD, MTHFD1, ZRANB2, ACAT1, PRPF40A, MED23, C8orf82, ECH1, HNRNPD, TUFM, GPI, TMEM33, EIF3D, ABCF1, RPS7, PRDX3, SBDS, TCP1, UFC1, NKAPL, SLIRP, NUDT16L1, ACTB, SLC25A22, ATP5MF, RPLP1, KPNB1, HSPD1, ATP5F1B, GABARAPL2, CCT8, EIF3B, MCCC1, H2AC21, TOMM34, CSNK2B, BSG, HSP90AB1, TUBB4B, FLNA, HNRNPL, CKB, THRAP3, MRPS18B, PRDX2, RPS18, FKBP1A, ABCE1, EIF4A3, GRHPR
